Paper: PMC2993102
Source: Rummagene, which extracts columns of genes from supplementary tables. Genes are given as human symbols even where the study used another organism, and not in the table's order.

Column: v1.xml-TABLE_I-TARGET
Genes (5): PHEX, COL1A1, DMP1, GJA1, SOST
